Paper: PMC9205170
Source: Rummagene, which extracts columns of genes from supplementary tables. Genes are given as human symbols even where the study used another organism, and not in the table's order.

Column: Table_5.docx-0-Mitotic_Spindle_n_86
Caption: spindle and G2/M checkpoint were identified to be tightly associated with the OR phenotype. **Supplementary Table S5**  List of genes in the G2/M and mitotic spindle hallmarks that are associated with the OR PDOs. The ones in shade are commonly identified in the two hallmarks  Click here for additional data file
Genes (43): RANBP9 KIF1B LLGL1 CDC42BPA EPB41L2 RICTOR MYH9 DST FLNB LATS1 MYO9B SPTAN1 CCDC88A RAB3GAP1 CLASP1 TLK1 NF1 KIF3C YWHAE PCNT OPHN1 ARFGEF1 NCK2 SPTBN1 PKD2 RASA1 PLEKHG2 MYO1E BCR FLNA WASL RAPGEF5 WASF2 PDLIM5 ARHGEF12 ALMS1 CEP192 TRIO SOS1 ARHGAP10 AKAP13 DYNC1H1 CKAP5

Column: Table_5.docx-0-Mitotic_Spindle_n_86_1
Genes (43): GSN ABI1 RASA2 CLIP1 TIAM1 ITSN1 ARHGEF11 GEMIN4 RHOF CTTN SASS6 FGD6 KIF3B CDC42EP1 SYNPO DLGAP5 ARF6 EZR DOCK4 ABR FGD4 TUBGCP2 TBCD CDK5RAP2 ROCK1 TUBGCP3 RALBP1 TUBGCP5 ECT2 BCAR1 TAOK2 PALLD MID1 NIN CNTRL ARHGEF7 CLIP2 WASF1 VCL ARHGAP5 FSCN1 RAPGEF6 ARHGAP29

Column: Table_5.docx-0-Common_genes_n_22
Genes (22): CDC27 BRCA2 NDC80 CENPE KIF11 BIRC5 KIF15 NUMA1 KIF4A FBXO5 ABL1 RASAL2 MARCKS NOTCH2 LMNB1 TTK KIF2C INCENP SMC1A BUB1 ESPL1 PLK1

Column: Table_5.docx-0-G2-M_checkpoint_n_82
Genes (43): EFNA5 WRN ATF5 E2F2 STAG1 CDKN2C MAPK14 RBL1 NOLC1 RAD21 AMD1 NUP98 HNRNPU CCNF SLC38A1 ATRX ODF2 E2F3 CTCF CUL5 CASP8AP2 POLE SFPQ SLC7A5 HMGB3 SMC2 PDS5B PURA MCM5 NUCLEOLIN CUL1 ODC1 TRA2B HMGA1 PRP4K SYNCRIP MKI67 HNRNPD TOP1 MEIS1 SMARCC1 TFDP1 BARD1

Column: Table_5.docx-0-G2-M_checkpoint_n_82_1
Genes (39): MT2A HIRA CDC20 G3BP1 HIF1A MCM2 PRMT5 RPS6KA5 CUL3 SRSF2 PLK4 KPNB1 HUS1 STIL HOXC10 HMGN2 SLC7A1 MCM3 MYC TNPO2 MYBL2 CENPA FOXN3 XPO1 ARID4A ORC5 SS18 UPF1 EXO1 MCM6 DR1 SLC12A2 PRIM2 TMPO MTF2 PBK H2AX MEIS2 CDC6

Column: Table_4.docx-0-gene_name
Caption: signatures also fell within the most significantly differentially expressed genes identified by GSEA ( **Supplementary Table S4**)  Drug response signatures identified by LOOCV & GSEA  Click here for additional data file
Genes (14): DDI2 ABL1 KMT2E EP300 PRRC2C TRIP12 MTCL2 ZNF692 SPEN BPTF MZB1 UBXN1 RREB1 VANGL1
